Paper: PMC8607428
Source: Rummagene, which extracts columns of genes from supplementary tables. Genes are given as human symbols even where the study used another organism, and not in the table's order.

Column: 43556_2021_Article_43.nxml--E3_ligase
Caption: HECTD3 mainly regulates the K63 but not K48 polyubiquitination, thereby promoting the stabilization of MALT**1**  Keys E3 ligases involve in the regulation of cancer progressionHECTD3NEDD4RBX1CUL1FBXW7SKP2APC/CParkinHUWE1WWP1RNF138RNF126BCA2TRIM25FBXO38C-CblCHIPVHLTRAF6UFM1
Genes (17): CUL1 FBXO38 FBXW7 HECTD3 HUWE1 NEDD4 RBX1 RNF115 RNF126 RNF138 SKP2 STUB1 TRAF6 TRIM25 UFM1 VHL WWP1
